Paper: PMC11190264
Source: Rummagene, which extracts columns of genes from supplementary tables. Genes are given as human symbols even where the study used another organism, and not in the table's order.

Column: 42003_2024_6418_MOESM1_ESM.pdf-2-Unnamed_0
Genes (10): ACACA, MLYCD, NRF1, PCK2, PPARG, PPARGC1A, SLC2A1, SLC2A2, SLC2A3, SLC2A4
